Paper: PMC5838621
Gene lists read by software from the paper's tables and supplementary files (Rummagene). Names were converted to human gene symbols, whatever the organism studied; row order is not kept.

Column: CPEMH-14-37.nxml--Unnamed_1
Caption: **1**  Top genetic variants associated with BDANK3CACNA1CODZ4NCANSYNE1TRANK1
Genes (6): NCAN TRANK1 CACNA1C SYNE1 TENM4 ANK3
